Paper: PMC6367455 (part 3 of 3)
Gene lists read by software from the paper's tables and supplementary files (Rummagene). Names were converted to human gene symbols, whatever the organism studied; row order is not kept.

Column: 41467_2018_8020_MOESM7_ESM.xlsx-S4C-gene_symbol
Caption: treated 7 days in TeSR medium to allow exit from naive pluripotency (Supplementary Data **4A**)  Supplementary Data 4
Genes (167): DPF1, FBXO2, CAMKV, SHROOM4, SCML2, FOXO1, SLC38A5, RBFOX3, ZMIZ2, SLAIN1, ING5, SLC1A5, L1CAM, FASN, CECR2, EID1, PAIP2B, TCF7L1, GNAO1, RTL6, VRTN, VWCE, PRRT3, RGMA, PKD2, AUTS2, SYT1, PRKCB, DPYSL2, GDAP1, SLC7A1, AASS, USP44, MED14, SOX11, FGF2, NABP2, PIANP, ENAH, TMEM151B, ROR1, ZNF850, BID, BEND4, SNRNP25, RAB34, PTPRS, AJUBA, SLC7A6, RPL36A, CEP85, TERF1, AMPD2, KIF7, UCHL1, MMP25, PDZD4, ZNF620, COTL1, SETD1A, CBX6, QSER1, MATN2, FHL1, GULP1, UNC119B, SLC7A5, PTPN13, SLC7A3, PDE4B, FJX1, SLC35F2, BRD3, ZIC5, SYNGR1, HIP1, NNAT, AGPAT5, AP1S2, ARGLU1, RARG, SLC25A22, UNKL, PLAGL2, PCDH11X, DPYSL5, IGSF9, NELL2, ZFP42, ERVMER34-1, CCN2, ANKLE1, LRRN1, TLCD1, INHBA, FSD1, TAFA4, ADAMTS17, NEK8, GLI2, ERBB2, SYT11, SALL2, TMEM205, PIMREG, VAT1L, UNC5B, DNMT3B, DNALI1, ACLY, SCG5, SRM, SDC1, ZNF239, NUDT11, ACTG2, CBS, KIF1A, HMSD, DHX37, ACTR3B, TBC1D16, BEX1, NKAIN1, B4GALNT4, ST8SIA3, RUVBL1, TRIP13, CBX2, DDAH1, AIG1, ERBB3, PANX1, MAP7, NPTX2, SBK1, AXL, TMEM59L, NLGN4X, PPL, JPH4, PLXNB1, ZNF667, TUBA4A, FHL2, CDC20, GPR63, DIDO1, CLIP3, SLC16A14, SLC39A10, SEPHS1, TMX1, PCDH1, PRKD1, PCYOX1L, PLEKHB1, ARHGEF19, ZIK1, DNMT1, FZD7, KLK5, FAM117A, METTL3, OLFM1, TRANK1, DSE

Column: 41467_2018_8020_MOESM7_ESM.xlsx-S4C-id
Caption: treated 7 days in TeSR medium to allow exit from naive pluripotency (Supplementary Data **4A**)  Supplementary Data 4
Genes (168): FHL1, FBXO2, RUVBL1, TMEM59L, QSER1, CCN2, RTL6, CENPX, ZIK1, ERVMER34-1, TBC1D16, PCYOX1L, AGPAT5, ZMIZ2, ZNF667, SNRNP25, COTL1, KIF7, AUTS2, VWCE, ADAMTS17, TRIP13, SETD1A, IGSF9, CAMKV, CLIP3, LRRN1, AIG1, RPL36A, GLI2, FOXO1, ACLY, ARGLU1, L1CAM, PLEKHB1, RGMA, B4GALNT4, AXL, SLC38A5, PLAGL2, NUDT11, ARHGEF19, PKD2, DDAH1, TERF1, MMP25, UNC119B, PRRT3, TMX1, TCF7L1, ROR1, SDC1, SLC16A14, NLGN4X, AMPD2, OLFM1, USP44, ACTR3B, ZNF850, MAP7, CBX6, TRANK1, FGF2, SLC7A6, FJX1, NPTX2, SCG5, TMEM205, NELL2, PCDH11X, UNKL, ENAH, GPR63, VRTN, INHBA, PLXNB1, SCML2, DPYSL5, BEND4, ING5, SYNGR1, TMEM151B, PTPN13, VAT1L, HIP1, SALL2, EID1, HMSD, CEP85, DPF1, SLC25A22, UCHL1, ZNF239, SLC1A5, NKAIN1, FASN, PIMREG, ZIC5, ANKLE1, TUBA4A, FZD7, DIDO1, DNMT1, FAM117A, SLC39A10, JPH4, PRKD1, RBFOX3, BEX1, KLK5, PANX1, SLAIN1, PDE4B, GULP1, SLC7A5, ERBB2, AASS, PCDH1, ZFP42, SHROOM4, DPYSL2, ZNF620, CDC20, RARG, PTPRS, SEPHS1, PIANP, ACTG2, TAFA4, FSD1, DNMT3B, SBK1, SYT11, PRKCB, CBX2, TLCD1, UNC5B, GDAP1, SRM, BID, SLC7A3, RAB34, DSE, NEK8, SLC7A1, DHX37, NABP2, DNALI1, CECR2, CBS, SYT1, PDZD4, PAIP2B, AP1S2, FHL2, GNAO1, AJUBA, NNAT, ERBB3, SLC35F2, ST8SIA3, BRD3, MED14, SOX11, KIF1A, METTL3, MATN2, PPL

Column: 41467_2018_8020_MOESM7_ESM.xlsx-S4D-id
Caption: treated 7 days in TeSR medium to allow exit from naive pluripotency (Supplementary Data **4A**)  Supplementary Data 4
Genes (672): WDSUB1, RASGRP3, RIT1, SMAD6, WSB2, ST3GAL6, LIFR, DCDC2, SPATA16, AKAP10, DENND4A, GPR83, GREM1, RNF122, ECHDC1, PTPRN, VAT1, PPFIBP2, GPSM2, SMAD3, OSTM1, BRD10, OPTN, ZEB2, SLC35D2, BRDT, FNDC3A, ATXN7L1, TGFBR3, SMPX, SHOX2, GMPR, GALE, POU6F2, KIF26B, PAX2, COQ10B, GPR137B, ORAI3, KDM6B, HSD17B11, FMN1, ZNF608, MLLT3, SNX3, GYS1, VANGL1, ISLR2, MTHFR, ATP6V1B2, ALPK3, GRP, GPC6, ZNF292, TIPARP, TMC8, ZNF277, GNPTG, CRYBA4, TAOK3, MAGI2, ALDH3A2, LEF1, PEMT, PELI1, ANGPTL4, ALPK2, SNX30, PIK3AP1, RAPGEF3, NPR3, SLIT3, PFKFB4, ACOT13, IHH, PATL1, IGF2R, PRDM1, LAMC1, FGF4, GABARAPL1, ENC1, ITPRID1, FN1, TPP1, IP6K3, CORO1B, KANK3, NCEH1, MAML3, MCCC1, DDX43, FURIN, WDR25, HOXB5, GLB1L, RALB, TFAP2B, HOPX, SNAI1, CCNG2, NQO1, PRSS22, S1PR3, COBLL1, HOXA1, LCP1, HSD17B14, RHOU, ATP6V1H, CDK6, STRA6, COL4A6, PICALM, DLG2, ADRA2A, NEK6, NPC2, DUSP10, PIP4K2C, NECAB1, COQ10A, ARRDC3, PDE10A, PLXDC2, ELMO1, DYNC1I1, SLC47A1, RRAGD, CTDSP1, LTAP1, HOXB1, GALNS, KLF3, IARS2, DNASE1L1, CYP27A1, PARVB, LAMP2, LAMTOR3, ARHGAP24, RYR3, SEZ6L, TMTC2, IGDCC4, NR1D1, ALKBH5, TPST2, TRIM55, ASAP1, SH3PXD2A, ARHGEF3, MFAP5, TET2, FBLN1, PLEKHA7, BRI3, MAP4K1, NAGA, ADAM12, LAMP1, VGF, AGTRAP, APOC1, FBXO25, CPNE2, MXI1, IL1R1, TBC1D9, STAT5A, KIFC3, VPS54, CARD11, B9D1, CUL4B, RHOQ, PLAGL1, CBFA2T2, TMEM54, ATP8B3, WNT11, RREB1, SPP1, ENPP2, UNC13D, PSAP, NRP2, FERRY3, DENND2A, MBD6, WNT5B, SPG21, SLC2A1, CELF2, CPVL, PGLS, EBF4, NAGK, GLIPR1, ZNF800, VWA3B, INPP4B, NRP1, BLVRB, KLF9, HEXB, FUCA2, ATP6V1G1, KLF2, HSPBAP1, ANKRD13A, SVIL, PHC2, DUSP3, HAGH, RHOBTB3, HPS1, STK17B, NAALAD2, SKAP2, CRTAP, SYNE2, SYNE1, EMILIN1, SEMA5A, GSTO1, UTRN, COMMD3, NRIP1, WNT6, SPARC, EIF4E3, IGFBP7, FBN1, MCOLN1, ANKRD6, FBXL14, EEIG2, MOB3B, IGSF11, TYMP, UAP1L1, KNDC1, AMHR2, SLC16A3, GRIK2, PDE4C, DDIT3, DBP, SLC25A11, ITPKB, XYLB, B2M, AGPAT3, TMED10, HEY1, IL23A, ANPEP, TRAF3IP2, RNF43, PAPPA, ABHD11, WDR13, PDCD4, UBASH3B, ALDH1A3, NFATC1, SAP30, SUCLG2, ATP6V1E1, DGLUCY, PPM1H, HMGCL, BHLHE40, JUNB, WLS, DTNBP1, PNPLA8, SEMA6D, ARL4D, BHLHE41, TMEM88, TMTC1, TNFAIP3, M6PR, PLCG2, PIM3, HOXB2, PPARG, HOXA5, ATP7A, NHLRC3, CRTC3, PRICKLE3, FANK1, ADAMTS9, DERA, RNF19A, DLX5, RIN3, HOXC10, ZC3H6, INSYN2B, HSDL2, RGMB, MT1X, NCAM1, ATP6AP1, CRPPA, ZFYVE26, SPRING1, MDFIC, HOXA10, STX3, TMEM51, TPD52, SNX16, CLCN5, HMGA2, FMO5, RAB17, MFSD1, LPAR1, PLCE1, GNS, CTBS, LMNB1, PIK3R1, DKK4, SLC25A44, EPHA4, FUCA1, FIG4, CTNS, COL4A2, ACOX3, GPR19, CAPN2, MAPK10, LDB2, PLOD1, SLC25A16, MYOF, TMEM144, ZSWIM6, NNT, ANP32B, PREX1, SRC, PDGFA, CDX1, BARD1, SLC46A3, MAN1A1, OGDHL, PLXNA2, HLX, ZNF521, RBMS3, TNFRSF19, RAC2, COL13A1, WIPF1, PRR5L, RRAGB, GATA3, CLDN11, HOXC8, CAPNS1, NFKB1, FNIP2, MAGI3, ROR2, NAPA, APOLD1, HMOX1, TOM1L2, TMEFF2, UBE2J1, ACSS2, SIPA1L2, TNS4, PPP1R3C, DMXL2, SHC2, ARL8B, ATP6V0E1, HOXB8, SMAD9, VWF, NTN1, BCL7C, NEU1, PRSS8, USF2, ID4, GLB1, ENTPD3, DHRS7B, IL15, FGF18, CHRNE, HSF4, TCIRG1, MEIS2, MGST2, LOX, HOXB3, FGF10, EBI3, BTK, BCL3, TCN2, SPAG7, FOXP2, HOXB4, CLCN7, CFLAR, TRPV2, SAT2, BMP7, LIX1, PIAS2, RIMBP2, SCN1B, CSTB, TIMP3, GPR37, CACNB3, RAB3B, APP, TBX3, TSPAN12, CAMK2D, HOXC13, NRGN, NOL3, LRIG3, MANBA, TMC6, MPV17, NOTUM, RBM20, ELOVL7, GRAMD1A, TMEM107, CHM, ARMCX3, ANGPT2, DLC1, PLEKHA2, BIRC7, IER5L, P4HA2, SPRED2, GPRC5C, GNAI1, SLC17A7, SH3TC1, KCTD6, PPP2R5C, PDGFRB, GAS6, SLC66A2, MATCAP2, FBXO8, C2CD4C, CPNE8, PLBD1, LNPK, CD70, GRN, CTSA, DHX32, RAB7A, NID2, SHC3, RBP1, TAMALIN, FGD6, TNNC1, KCNH2, HTRA1, MYO3B, PHLDB2, CSRNP1, GALC, MYO18B, ATP6V1D, RAB3GAP2, ATP6V0B, ENTREP1, HHAT, IGDCC3, HOOK3, FAR2, TTC21A, ELK3, KRT19, CSMD1, MKRN1, HPSE, RASSF9, TMEM135, ANKRD37, RUFY3, RETREG2, ALDH1L1, OOEP, CENPP, NFKBIA, BMP4, DPPA2, HSPB8, ABCC9, PTPRR, RMND1, TRAPPC3, DMD, SLC39A8, MACROH2A2, MICU1, BCAR3, BNC1, PEPD, ALKBH7, DEPTOR, ST3GAL5, ATRNL1, HOXC6, WDR81, KALRN, MOBP, RRAGC, COL6A6, PPP2R2C, MAP3K1, TMEM154, ZNF654, SCP2, FBN2, SHMT1, GPNMB, FBXL2, H6PD, ITGA9, STAT6, CXXC5, CERCAM, GBA1, ABCA4, SUCLA2, DSP, PRDX5, UST, PLIN2, PEAR1, LIN54, LTBP2, PRKAB2, ENO2, FRRS1, MAN1C1, CHODL, GALK2, FSHR, SERAC1, SLC16A13, IAH1, GBX2, CLEC6A, SOAT1, CDKN3, HGSNAT, ADAM19, CLSTN2, APBA1, DUSP15, ASAH1, FHIT, RNF185, DCBLD1, HOXA11, FOXF2, JAKMIP1, ATP6V0D1, NUCB1, KLHL5, ATG3, USP54, CDH11, MMRN2, ICAM1, TRH, LRP1B, CDK4, LAPTM5, CD63, RORA, MACROH2A1, ANKMY2, CHD7, PRR16, KLHL24, HS3ST1, CTSB, SPATA7, NXN, KCNAB2, FOS, HOXB6, SLC16A11, MDFI, HBP1, PROK2, PBXIP1, NR6A1, RUFY1, RAB15, DUSP6, ZNF516, MLLT10, ACADS, DNASE2, MTUS1, HOXA9, RNASEL, TFPI, SULF1, PC, BMP2K, ATXN1, ARHGAP10, TSC1, DPP7, SAT1, PAQR3, DRAM2, ZNF518B, F3, PDK1, DPP10, RENBP, P2RY6, KLF6, NFIA, GDF15, SLC67A1, DKK1, GABARAPL2, GAS7, MOSPD2, PKNOX2, KIAA1217, CNTNAP2, SASH1, BACE1, SIRT2, ACBD5, TIAM1, SRPX2, RAB3IL1, LDHD, APOE, CLEC4D, SLC25A42, ZFPM2, ATP2B4, TPK1, RHAG, DVL2, TMEM60

Column: 41467_2018_8020_MOESM7_ESM.xlsx-S4D-gene_symbol
Caption: treated 7 days in TeSR medium to allow exit from naive pluripotency (Supplementary Data **4A**)  Supplementary Data 4
Genes (673): SKAP2, DCDC2, TFAP2B, BCL3, MBD6, TMEM154, USF2, NRP1, TSC1, NRGN, KLF2, ALKBH7, PELI1, SNAI1, CSTB, DUSP15, LAPTM5, WNT6, NCEH1, CSMD1, FUCA1, CUL4B, VANGL1, RIT1, BMP2K, ADAM12, PIP4K2C, DLX5, TPD52, LMNB1, DNASE2, LCP1, CYP27A1, PDGFRB, PHLDB2, BRI3, NRP2, TRIM55, GPNMB, PDE4C, DVL2, KLHL24, SLC25A44, ATP6V1E1, LPAR1, ANGPT2, LIX1, RBM20, FBXO25, RNF43, HS3ST1, GPR19, PIK3AP1, ABHD11, GPSM2, GMPR, HOXA5, BTK, VGF, RAB7A, FGF18, CORO1B, PRDX5, TET2, F3, ZFYVE26, SHC2, IGDCC4, NPC2, RNF19A, PPP1R3C, KIF26B, HMGCL, NFKBIA, GRIK2, SAT2, KALRN, ENTREP1, GALNS, NPR3, EBI3, HSPB8, FBN1, OPTN, GALE, COL6A6, COQ10B, SAP30, H6PD, FNIP2, GNAI1, PLOD1, COL4A6, VPS54, PRDM1, HMGA2, HOXC8, CHN2, ATP6V1G1, RAB3GAP2, COL13A1, COMMD3, TMEM135, FBN2, SMAD3, LAMP2, EMILIN1, RYR3, CLCN7, ATG3, ORAI3, HAGH, SLC46A3, ADAMTS9, RORA, EIF4E3, RENBP, PLIN2, FHIT, ACBD5, MYO18B, WDR81, TMEM88, CCNG2, CDH11, DMXL2, SRC, DSP, WDSUB1, PPP2R2C, ALDH1L1, RUFY1, SNX30, SIPA1L2, RHOQ, TMEM51, SLC16A13, HMOX1, CACNB3, COBLL1, ALPK3, DENND2A, PICALM, MMRN2, BHLHE41, SLC16A3, DBP, TAMALIN, ATXN7L1, PRKAB2, TIPARP, GLB1L, LDB2, UNC13D, ZNF608, MDFIC, SH3PXD2A, LNPK, RNF122, HTRA1, CRTC3, UAP1L1, PDGFA, BMP7, SYNE2, PAQR3, NNT, EPHA4, TNNC1, HOXA9, TPK1, ENTPD3, PREX1, PDK1, HOXB6, ALDH3A2, NHLRC3, LTAP1, ZC3H6, PSAP, IGFBP7, NFKB1, PRSS8, FRRS1, IL15, CAPN2, MTUS1, SPATA16, RALB, COQ10A, GYS1, TTC21A, ZNF518B, DPPA2, TRAF3IP2, RUFY3, PEAR1, FIG4, SLC35D2, MAN1C1, PDE10A, C2CD4C, IGF2R, HBP1, HHAT, FBXO8, ZEB2, SLIT3, HLX, ARL8B, FBLN1, CDKN3, ANP32B, KCTD6, IARS2, RASSF9, ATP6V1D, ACOT13, POU6F2, TRAPPC3, TMEM54, TSPAN12, DKK4, RAB3B, RMND1, BACE1, RAPGEF3, NQO1, ANKRD13A, RAC2, TNS4, BCL7C, GATA3, HOXA1, HGSNAT, GALK2, PLBD1, ASAH1, AKAP10, PGLS, MYO3B, VWF, HSF4, ANPEP, FAR2, SLC25A16, CD70, GPRC5C, PTPRN, GPR37, LIFR, SLC25A42, TRPV2, MPV17, SYNE1, IL23A, PTPRR, MAP4K1, ATP6V1H, MAGI3, SLC66A2, DKK1, CHRNE, AGTRAP, ANKRD6, CLSTN2, UBASH3B, MAPK10, NTN1, TMED10, HEXB, SLC2A1, RREB1, TMTC2, PEPD, NR1D1, RBMS3, ID4, ATP6V0D1, DERA, GNPTG, SLC17A7, ACSS2, ELK3, PRR16, DNASE1L1, SPRING1, ARHGAP10, NUCB1, RHOU, LAMP1, CLEC4D, AGPAT3, DPP10, CBFA2T2, STK17B, HOXC13, SIRT2, ZNF521, GRAMD1A, TMEFF2, SEMA5A, HOXA11, WDR25, MAML3, HOXA10, TMEM144, NR6A1, SPP1, RRAGB, NAGA, GRN, ALPK2, NID2, RGMB, CRYBA4, SLC16A11, TAOK3, OOEP, DLC1, TGFBR3, BIRC7, CAMK2D, FGF10, EEIG2, PEMT, SRPX2, SLC25A11, BCAR3, USP54, PATL1, ALDH1A3, MFSD1, ECHDC1, TYMP, FANK1, HOXC6, DHRS7B, MCCC1, GABARAPL2, KANK3, SEMA6D, CARD11, KLHL5, CPNE8, SCN1B, ST3GAL6, ELOVL7, CHD7, PLEKHA2, HOXB8, TCN2, ARHGEF3, XYLB, CTSB, TIAM1, FMN1, NAGK, UST, WLS, BMP4, RRAGD, PLCG2, FN1, TIMP3, P2RY6, ANKRD37, CFLAR, ISLR2, ARMCX3, ZFPM2, SVIL, EBF4, CERCAM, HOXB3, PPARG, ATP6V0B, GLB1, LAMC1, RIMBP2, CLEC6A, IL1R1, PBXIP1, SNX16, STAT5A, RASGRP3, GPC6, ZNF277, JUNB, SAT1, ENO2, STRA6, BARD1, TMEM60, FBXL2, ARRDC3, ENPP2, ANKMY2, ACOX3, PLXDC2, MACROH2A2, APOE, TMTC1, ADRA2A, HOPX, MOB3B, DLG2, FMO5, DYNC1I1, KNDC1, PARVB, SERAC1, HSPBAP1, MDFI, RNASEL, CTDSP1, SH3TC1, MACROH2A1, CELF2, UTRN, DHX32, RBP1, JAKMIP1, DDIT3, ATP2B4, ATP6AP1, TPP1, DGLUCY, PLAGL1, GBX2, MT1X, RAB15, SPATA7, TRH, BNC1, GPR83, DDX43, DMD, MAGI2, DUSP6, OSTM1, TNFRSF19, CPNE2, WDR13, ZNF654, LTBP2, ALKBH5, PPP2R5C, DRAM2, TCIRG1, NFATC1, MLLT10, IAH1, CLCN5, LDHD, SCP2, M6PR, CHODL, MKRN1, CRPPA, NOTUM, HPS1, ZNF516, ATXN1, DTNBP1, S1PR3, DUSP3, CAPNS1, PIK3R1, GDF15, MYOF, TMEM107, MFAP5, PLXNA2, KIFC3, LAMTOR3, DPP7, ATP6V1B2, SPG21, ZNF292, CD63, GBA1, NAPA, SUCLG2, GPR137B, ASAP1, HOXB5, CTSA, ABCC9, HOXB1, NCAM1, TFPI, RRAGC, LEF1, ANGPTL4, CSRNP1, SLC39A8, PLEKHA7, TBX3, GRP, MEIS2, TBC1D9, BHLHE40, INSYN2B, SULF1, KCNH2, DCBLD1, AMHR2, MATCAP2, FOXF2, FOXP2, NXN, RHAG, GSTO1, BRDT, ROR2, KLF9, LIN54, DENND4A, PIAS2, SMAD6, GREM1, FGD6, IP6K3, RETREG2, WNT11, HOXB2, SEZ6L, APOC1, CNTNAP2, KCNAB2, COL4A2, ITPRID1, FERRY3, FURIN, ADAM19, NOL3, RHOBTB3, ARHGAP24, NAALAD2, DEPTOR, UBE2J1, GALC, APBA1, VAT1, MICU1, HSDL2, ICAM1, WNT5B, MCOLN1, PRSS22, ITGA9, NEK6, CENPP, RIN3, ENC1, CRTAP, PFKFB4, KLF3, STX3, RNF185, SPAG7, NECAB1, FGF4, NEU1, MLLT3, MAP3K1, INPP4B, CDX1, ATP7A, ACADS, TNFAIP3, DUSP10, LOX, RAB17, GAS7, BRD10, SMAD9, PDCD4, LRP1B, SHOX2, B9D1, CTBS, P4HA2, ZNF800, SNX3, CXXC5, GLIPR1, ATP8B3, HOXB4, PRICKLE3, MAN1A1, PRR5L, FSHR, MXI1, SOAT1, ATRNL1, KDM6B, RAB3IL1, ARL4D, B2M, SLC67A1, IHH, APP, MOSPD2, GAS6, SLC47A1, IGSF11, HPSE, PKNOX2, BLVRB, SHC3, IGDCC3, NFIA, ELMO1, ST3GAL5, LRIG3, KLF6, TMC8, ATP6V0E1, CHM, PAX2, PPFIBP2, SMPX, PIM3, GNS, MOBP, CDK4, ABCA4, KIAA1217, MANBA, SUCLA2, CTNS, PPM1H, PHC2, FNDC3A, PROK2, KRT19, SASH1, HSD17B11, HEY1, WIPF1, HOXC10, STAT6, WSB2, MGST2, VWA3B, PC, CLDN11, HOOK3, FBXL14, MTHFR, PAPPA, SHMT1, SPRED2, ITPKB, HSD17B14, SPARC, IER5L, PLCE1, FUCA2, APOLD1, PNPLA8, CDK6, CPVL, TOM1L2, NRIP1, TMC6, FOS, ZSWIM6, OGDHL, TPST2, GABARAPL1

Column: 41467_2018_8020_MOESM6_ESM.xlsx-S3B-gene_symbol; 41467_2018_8020_MOESM6_ESM.xlsx-S3B-id
Caption: line (FLCN KO vs. FLCN KO + FLCN-GFP; Supplementary Fig. 2C, D, Supplementary Data **3A**)  Supplementary Data 3
Genes (39): UPP1, TUBB2A, GPRC5A, GLB1L3, ANKDD1B, ZNF675, HMOX1, APOBEC3H, NLRP7, TBX3, STOM, LCP1, TMEM144, ASAH1, DUSP5, RPP25, VAT1, CABLES1, FABP3, DPP4, MRS2, FMO5, DNMT3L, VENTX, NR5A2, WARS1, ARRB1, HNF4A, ATP6V0A4, KLF9, KHDC3L, DPPA3, HERC5, TFCP2L1, KLF4, GDF15, SMPDL3A, DPPA2, CD53

Column: 41467_2018_8020_MOESM6_ESM.xlsx-S3B-labels
Caption: line (FLCN KO vs. FLCN KO + FLCN-GFP; Supplementary Fig. 2C, D, Supplementary Data **3A**)  Supplementary Data 3
Genes (6): DPPA3, TFCP2L1, DPPA2, KLF4, DNMT3L, TBX3

Column: 41467_2018_8020_MOESM9_ESM.xlsx-D_qPCR_primers-Unnamed_0
Caption: for FLCN and ESRRB in the presence of 4 µg ml−1 polybrene (Supplementary Data **6A**)  Supplementary Data 6
Genes (6): IDO1, ESRRB, DNMT3L, NNMT, NANOG, KLF4
